Gene lists read by software from the paper's tables and supplementary files (Rummagene). Names were converted to human gene symbols, whatever the organism studied; row order is not kept.

Genes (84): ADGRE1, ADGRL2, ANAPC7, AOPEP, ASXL2, ATG7, BCAS3, CAMSAP1, CASK, CD44, CEMIP, CNTROB, CREB3L2, CSNK1G1, CSPP1, DCAF8, DENND3, DLG1, ECE1, EIF6, EPHX2, ERGIC1, FLOT2, GARIN1A, GLB1, HIBADH, IL4R, ITGAL, KIF22, LAPTM4A, LDLR, LIG1, LIN52, LPP, LTBP4, MED1, MEF2C, METTL17, MFN2, MFNG, MTHFD1L, MYH9, NUP107, PDE4D, PDSS1, PGLS, PIAS1, PIGP, PRKCI, RAB3GAP1, RAB43, RBM5, RHOT1, RPL18A, RSL1D1, RUSC2, SCAP, SCARB1, SEC24A, SLC1A5, SLC25A43, SLIT3, SMAD6, SMARCA2, ST3GAL3, STIL, STXBP5, TATDN3, TECPR2, TEX2, TJAP1, TMEM164, TMEM91, TNRC6C, TPST2, TROAP, TTLL5, UBAP2, UBE2F, UGGT2, VPS35L, WDR27, ZFR, ZNF354B
Column: jcav10p3361.nxml--Gene_symbol
Caption: Two circRNA expression profiles, including GSE94508 and GSE9733**2**  Differentially expressed circRNAs (DECs) in hepatocellular carcinoma (HCC)CD44RPPH1LIN52KIAA1199RSL1D1FLOT2LAPTM4AMFNGGLB1RAB43PDE4DCSPP1DENND3SMARCA2CAMSAP1CASKCSNK1G1C9orf3RUSC2SEC24AC16orf62LDLRUBE2FUBAP2HIBADHERGIC1ASXL2RHOT1ANAPC7LPPSLC25A43RBM5UGGT2CNTROBECE1DLG1MFN2ST3GAL3LPHN2DCAF8TATDN3PDSS1TROAPNUP107SCARB1METTL17TTLL5TECPR2SMAD6IL4RITGALMED1BCAS3TNRC6CEMR1PGLSTMEM91LIG1EIF6TPST2ATG7SCAPPRKCIZFRMEF2CSLIT3WDR27FAM71F2CREB3L2EPHX2TMEM164MYH9ZNF354BTJAP1RPL18ALTBP4TEX2STILSTXBP5PIGPPIAS1KIF22LOC440434SLC1A5RAB3GAP1MTHFD1L

Paper: PMC6603403
